Paper: PMC7744985
Source: Rummagene, which extracts columns of genes from supplementary tables. Genes are given as human symbols even where the study used another organism, and not in the table's order.

Column: ciaa290.nxml--Unnamed_0; ciaa290_suppl_supplementary_material.docx-0-Gene
Caption: VUS were identified in 35 out of 176 participants (20%) across 24 PID genes (**Table 2**)  Clinical CharacteristicsGeneCID/CID+BCL11BCHD7KDM6AKMT2DSAMD9SEMA3ESTAT3TBX1WASPAD/PIRDIRF2BP2NFKB2PTENTCF3TNFRSF13BBACH2NFAT5PD/IIDCYBBCXCR4IL17FIRAK1AID/CDPLCG2POLA1C4ACFH
Genes (24): TBX1, STAT3, NFKB2, CHD7, WAS, TCF3, PTEN, PLCG2, IRAK1, CXCR4, TNFRSF13B, SEMA3E, POLA1, BACH2, C4A, KMT2D, IRF2BP2, CFH, KDM6A, NFAT5, IL17F, SAMD9, CYBB, BCL11B
